Paper: PMC10335436
Gene lists read by software from the paper's tables and supplementary files (Rummagene). Names were converted to human gene symbols, whatever the organism studied; row order is not kept.

Column: bmjpo-2023-001930.pdf-3-Unnamed_2
Genes (27): SLC16A7 PTPN14 PRKCB PDGFRA PRRT2 SART3 SLC37A1 PSME4 PPARGC1A PRAG1 NOS1 NMT1 PCNP PXDNL PIK3AP1 RAB26 PALD1 NTN1 PCSK5 NIBAN1 SLC9A1 QSER1 PSPC1 PDE4D MYO18B PGM2L1 PLPPR5

Column: bmjpo-2023-001930.pdf-3-Unnamed_3
Genes (27): SPTY2D1 TBC1D4 SPATA18 UCHL3 ULK2 SYNJ2 RGS7 SOX13 RNF168 TMEM39A RECQL5 SLCO1B1 RPH3A TYW1 TSPAN18 TESK2 QRICH1 RP1L1 STX6 SYCP2L TTLL11 SMG1 SUFU SLC25A37 TEX14 RMDN3 SOX5

Column: bmjpo-2023-001930.pdf-3-Open_access
Genes (20): YBEY WIPI2 TEX26 ZNF708 TPTE WARS2 USP30 TMEM9 UPK3B YAF2 USP28 ZZZ3 ZNF93 ZFAND4 TRPM2 TMEM39A ZNF3 USP45 TMEM59L ZNF786

Column: bmjpo-2023-001930.draft_revisions.pdf-10-Unnamed_0
Caption: Author's manuscript
Genes (15): ABCF1 SPMIP3 AFG1L CD226 AGMO AQR ACOT7 BICD2 CDH13 CELF4 ARGFX ATP10A ART4 C6orf89 ACTG2

Column: bmjpo-2023-001930.draft_revisions.pdf-10-Unnamed_1
Caption: Author's manuscript
Genes (15): FSD1 FBXO33 CDH17 ESRRG GOLPH3L CMTM6 BEND6 ATP6V1C2 GALNT10 ETNK1 CHST8 FBXO36 CES1 COL14A1 CPA4

Column: bmjpo-2023-001930.draft_revisions.pdf-10-Unnamed_2
Caption: Author's manuscript
Genes (14): SLC25A37 TEX14 UCHL3 TBC1D4 SPTY2D1 SYNJ2 RP1L1 QRICH1 TMEM39A TTLL11 TSPAN18 RMDN3 TYW1 RNF168

Column: bmjpo-2023-001930.draft_revisions.pdf-10-Unnamed_3
Caption: Author's manuscript
Genes (9): USP28 USP30 TMEM9 ZNF708 WARS2 USP45 ZNF786 ZFAND4 UPK3B

Column: bmjpo-2023-001930.draft_revisions.pdf-27-Type; bmjpo-2023-001930.draft_revisions.pdf-44-Type
Caption: Author's manuscript
Genes (8): SPMIP3 ARGFX ARHGAP25 ADAMTS14 ATE1 ANXA10 BICD2 C6orf89

Column: bmjpo-2023-001930.draft_revisions.pdf-27-Gene_SFARI_genes_are_in_bold; bmjpo-2023-001930.draft_revisions.pdf-44-Gene_SFARI_genes_are_in_bold
Caption: Author's manuscript
Genes (27): AKAP6 GOLPH3L CDKAL1 ACTG2 B3GAT2 CARD8 FSD1 CNDP1 ETNK1 ATP10A GALNT10 DEAF1 AQR ACVR1 AKNAD1 ADARB1 BICDL1 CD226 CDH13 ABCF1 AGMO ALDH6A1 ACOT7 EHF ART4 AFG1L CELF4

Column: bmjpo-2023-001930.draft_revisions.pdf-27-Unnamed_0; bmjpo-2023-001930.draft_revisions.pdf-44-Unnamed_0
Caption: Author's manuscript
Genes (26): ESRRG LRRC28 COL14A1 MASP2 CMTM6 BCLAF1 BEND6 BAIAP2L1 CRB2 CHST8 DHX34 DROSHA GXYLT2 MAPKAP1 HHAT CPA4 DCC FBXO33 FBXO36 CDH2 ING4 EXD3 CES1 CDH17 MCF2L2 ATP6V1C2

Column: bmjpo-2023-001930.draft_revisions.pdf-27-Unnamed_1; bmjpo-2023-001930.draft_revisions.pdf-44-Unnamed_1
Caption: Author's manuscript
Genes (27): HCN2 HPD DEAF1 PAPLN NFATC1 HMGB1 PPP1R9A GATAD2B PDE10A GLCCI1 PROX1 FOXP1 MOB3B COMMD10 ERGIC1 CYP2C19 HAT1 NKAIN3 KCNB2 GAS7 GPI CUL3 GPD2 KCNQ5 MME DGKG ITPKB

Column: bmjpo-2023-001930.draft_revisions.pdf-27-Unnamed_2; bmjpo-2023-001930.draft_revisions.pdf-44-Unnamed_2
Caption: Author's manuscript
Genes (27): RAB26 GABRA5 PXDNL KLHL23 IL17RA MAP3K19 KLHL10 FAM234A MCM5 NXN QSER1 PACSIN2 SLC16A7 NINJ2 MFSD1 ERICH1 PSPC1 LEO1 SLC37A1 NOVA2 NHLRC2 SLC9A1 MYT1L SART3 MGAT5B LRFN2 IL34

Column: bmjpo-2023-001930.draft_revisions.pdf-27-Unnamed_3; bmjpo-2023-001930.draft_revisions.pdf-44-Unnamed_3
Caption: Author's manuscript
Genes (27): NMT1 TEX14 PCSK5 PIK3AP1 PRAG1 SPATA18 PCNP NIBAN1 NTN1 PDE4D MYO18B TBC1D4 PALD1 PRRT2 SYNJ2 SMG1 PPARGC1A PTPN14 PSME4 PGM2L1 SUFU SPTY2D1 PRKCB PLPPR5 PDGFRA SYCP2L NOS1

Column: bmjpo-2023-001930.draft_revisions.pdf-27-Unnamed_4; bmjpo-2023-001930.draft_revisions.pdf-44-Unnamed_4
Caption: Author's manuscript
Genes (26): TMEM9 STX6 SOX5 TMEM39A TPTE QRICH1 TESK2 UCHL3 TTLL11 RPH3A USP45 TRPM2 RMDN3 UPK3B TSPAN18 TMEM59L SLCO1B1 TYW1 RGS7 ZNF786 ULK2 SLC25A37 SOX13 RNF168 RECQL5 RP1L1

Column: bmjpo-2023-001930.draft_revisions.pdf-27-Unnamed_5; bmjpo-2023-001930.draft_revisions.pdf-44-Unnamed_5
Caption: Author's manuscript
Genes (13): ZNF708 TEX26 WIPI2 ZNF93 UPK3B USP28 YAF2 ZZZ3 ZFAND4 WARS2 YBEY ZNF3 USP30
